Paper: PMC10888887 (part 1 of 4)
Gene lists read by software from the paper's tables and supplementary files (Rummagene). Names were converted to human gene symbols, whatever the organism studied; row order is not kept.

Column: media-3.xlsx-PIP-Unnamed_0; media-3.xlsx-ESS-Unnamed_0; media-3.xlsx-Expression-Unnamed_0
Genes (98): ACY3, ADAM28, ADGRG1, ADTRP, ARHGAP24, BANK1, BLK, BLNK, BTK, C1orf21, CCL3, CCL4, CCR10, CD14, CD160, CD19, CD22, CD28, CD40, CD40LG, CD72, CD8A, CD8B, CFD, CIMAP1B, CPA5, CPVL, CST3, CYTL1, EGFL7, FCER1A, FCER2, FCGR3A, FCN1, FCRL6, FCRLA, FGFBP2, GAPT, GZMB, GZMH, HHEX, IFI30, IGFBP7, IGLL5, IGSF6, IRF8, JCHAIN, KLRC1, KLRD1, KLRF1, LAIR2, LAT2, LGALS2, LRRN3, LY86, LYN, LYZ, MAP3K8, MEF2C, MEST, MS4A1, MS4A6A, MZB1, NELL2, PCSK1N, PDLIM1, PI16, PKIG, PNOC, PRSS1, PRSS23, PRSS57, PTGDR, PTGDS, RAMP1, S100A8, S100B, S1PR5, SERPINA1, SMIM24, SPI1, SPIB, SWAP70, SYK, TBX21, TCEA3, TCF4, TCL1A, TIGIT, TMEM176B, TSC22D1, TSPAN13, TTC38, TYROBP, VPREB3, XCL1, XCL2, ZEB2

Column: media-3.xlsx-b_cells-Cluster-Unnamed_0
Genes (700): ABCF1, ACAP2, ACAT2, ACO2, ACP1, ACP5, ACTR3, ACYP2, ADAM28, ADD1, ADD3, ADIPOR1, ADPRM, AFF4, AGA, AGGF1, AKAP10, AKIRIN2, ALDH16A1, ALDH9A1, ALG13, ALKBH5, ANAPC2, ANAPC5, ANKRD10, ANKRD12, ANKRD13A, ANTKMT, ANXA11, ANXA4, AP1B1, AP1M1, APOBEC3C, APPL1, APTX, ARF3, ARF6, ARGLU1, ARHGAP24, ARHGAP25, ARHGEF18, ARID4A, ARID5B, ARL14EP, ARL16, ARL4A, ARRDC2, ASAH1, ASB1, ASB8, ASH1L, ASXL1, ATF1, ATG12, ATG5, ATP2A3, ATP5PB, ATP6V0D1, ATP6V1E1, ATP6V1G1, ATPAF2, AURKAIP1, BANF1, BANK1, BAZ1A, BAZ1B, BAZ2A, BCL2, BCL7C, BDP1, BLK, BLNK, BLOC1S2, BLOC1S6, BMS1, BORCS6, BRD2, BRK1, BTF3L4, BTK, BZW1, C15orf40, C1GALT1, C3orf38, C8orf82, CALHM6, CAMK1D, CAPG, CASP4, CAST, CCDC112, CCDC137, CCDC18, CCDC22, CCDC25, CCDC32, CCDC50, CCDC90B, CCNC, CCNK, CCNL1, CD19, CD22, CD37, CD40, CD55, CD72, CD79A, CD79B, CD81, CD82, CD83, CDC123, CDC40, CDC42, CDCA7L, CDIPT, CDK11A, CDK12, CDK5RAP3, CEBPZOS, CENPC, CENPH, CEP350, CERS4, CHCHD10, CHD1, CHD9, CHERP, CHI3L2, CHMP4B, CHMP7, CHPT1, CHST11, CIB1, CINP, CLK1, CLK4, CLMB, CMTM7, CNDP2, CNTRL, COASY, COPB2, COPS4, COQ4, COQ7, CORO7, CRIPT, CSK, CSNK1A1, CSTF3, CTCF, CTDSP1, CTR9, CTSH, CTSZ, CUL3, CXXC5, CYB561A3, CYB5A, CYB5R4, DAPP1, DARS1, DCTN2, DDX39B, DDX41, DEF8, DEGS1, DGLUCY, DHX36, DLGAP4, DMXL1, DNAAF2, DNAJC10, DNAJC30, DNAJC9, DOCK8, DPEP2, DPY30, DRAM2, DTYMK, DUSP12, DUSP2, DUSP22, DVL2, EAF2, EBAG9, ECH1, ECI1, EDEM2, EEF1A1, EEIG1, EFCAB14, EGLN2, EGR1, EHMT1, EIF2AK1, EIF2B5, ELOF1, EML4, EPC1, EPS15, ERAL1, ERGIC1, ERLEC1, ERO1B, ERP44, ERV3-1, ESYT1, ETF1, EVI2B, EZR, FAABTP, FAM204A, FAM3C, FBXO44, FBXO9, FCER2, FCMR, FCRLA, FGD3, FLII, FLOT2, FNBP4, FRA10AC1, FUBP1, GABARAPL2, GAPT, GAR1, GCA, GEMIN7, GGA2, GGCT, GGNBP2, GIT2, GLB1, GNB5, GNG2, GNG7, GNL2, GOLM2, GON4L, GPAA1, GPATCH4, GPBP1, GPN1, GPR18, GPX7, GRAP, GRB2, GSAP, GTF3A, GUCD1, GUSB, H2AC6, H2BC12, HAT1, HDAC5, HDHD3, HDIP1, HGSNAT, HHEX, HIF1A, HINT2, HLA-DOB, HMBOX1, HMGN3, HNRNPDL, HNRNPF, HSF1, HSH2D, HSPA4, HVCN1, IDH3B, IER5, IFNAR1, IFNGR1, IFT27, IFT57, IGFLR1, IKBKB, IKBKE, IL4R, ING2, INO80C, INO80E, INPP5D, INTS15, IRAG2, IRAK4, IREB2, ISCU, ITFG2, ITSN2, IWS1, JADE2, JAK1, JMJD1C, KANSL2, KAT2A, KAT5, KDM2A, KLHL24, KMT2E, KRCC1, LACTB, LAMP1, LAT2, LBH, LHPP, LIMD2, LMAN1, LMBRD1, LPXN, LRBA, LRIF1, LRPPRC, LRRC59, LSM10, LTA4H, LTBP3, LUC7L, LY86, LYN, LYSET, LYST, MALT1, MANBA, MAP2K3, MAP4K1, MAP4K2, MAPK13, MAPKAP1, MARK3, MBD4, MCM5, MCRIP2, MDM4, MED11, MED17, MED25, MED28, MED30, MEF2C, METTL9, MGME1, MGMT, MICAL1, MIEN1, MIIP, MIS12, MIS18BP1, MKNK2, MKRN1, MOB1A, MRM2, MRPL12, MRPL9, MRPS18C, MS4A1, MTFR1L, MTMR14, MTPN, MTSS1, MVB12A, MX1, MYD88, MYLIP, MYO9B, NACA2, NAE1, NCBP2, NCF1, NCF4, NCK1, NDUFA2, NDUFAF2, NFATC1, NFKB2, NFYC, NGLY1, NIN, NIPAL3, NIPSNAP2, NIT2, NMI, NMRAL1, NOL8, NOP16, NRBP1, NSD3, NSMCE4A, NT5C, NT5C3A, NT5DC1, NUBP1, NUCB1, NUDCD2, NUDT16L1, NUDT2, NUMB, NUP160, NUP88, OAS1, ODC1, OFD1, OGA, OGG1, OPN3, ORAI2, OSER1, P2RX5, P2RY10, P2RY8, PAPOLA, PARP1, PARP14, PARVG, PATL2, PCF11, PCGF5, PCMTD1, PDCD4, PDE4B, PDLIM1, PDLIM2, PEMT, PHF1, PHF20, PHIP, PHYKPL, PIGC, PIM3, PJA2, PLEKHF2, PLEKHJ1, PLEKHO1, PLPP5, PNKP, PNOC, PNPLA4, PNPLA8, POLD4, POLM, POLR2C, POU2F2, PPHLN1, PPIG, PPP1CB, PPP1R15A, PPP3CC, PPP4R3A, PQBP1, PRADC1, PRDM2, PRKCB, PRKD2, PRPS2, PRPSAP2, PRR7, PRRC2B, PRRC2C, PSMA3, PSMD4, PSMG3, PTEN, PTK2B, PTP4A2, PTPN1, PTPN6, PTPRCAP, PWP1, PWWP2A, PYCR2, QRSL1, RAB24, RAB35, RAB3GAP1, RAB5C, RABEP1, RABGGTB, RABL6, RAD9A, RALA, RALGPS2, RAMAC, RASGRP2, RB1, RBBP6, RBCK1, RBM22, RBM26, RBM42, RBM5, RBM6, RCN2, RCSD1, REL, RER1, RESF1, RFC2, RFX5, RHOB, RINL, RIOK3, RIPOR2, RNF113A, RNF141, RNF34, RNFT1, RP9, RPAP3, RPP25L, RPS6KA1, RSRP1, RUFY1, SAFB, SAFB2, SAMD9L, SAMM50, SAP18, SAP30BP, SCAF11, SCAF4, SCAMP4, SCPEP1, SDCCAG8, SDHA, SDHAF3, SDHD, SEC62, SELENOM, SENP6, SETX, SF1, SF3B1, SFXN1, SH2B1, SH2D3A, SH3BP5, SHISAL2A, SIPA1, SKAP2, SKIC8, SLAMF6, SLC25A26, SLC35H1, SLC38A1, SLC44A2, SLC50A1, SMAGP, SMAP2, SMARCB1, SMARCE1, SMC1A, SMC6, SMG1, SMIM14, SMIM20, SND1, SNRNP25, SNRNP48, SNX10, SNX2, SNX20, SP100, SP110, SP140, SP140L, SPIB, SPTBN1, SQSTM1, SREK1, SRPK2, SRRM2, SRSF1, SSH2, SSU72, ST6GAL1, ST6GALNAC4, STAT6, STIM2, STK17A, STK17B, STRADB, STRBP, STX4, STX7, SUPT4H1, SVBP, SWAP70, SWI5, SWSAP1, SYK, SYNGR2, TAF15, TAF3, TAF6L, TANK, TAPBP, TAX1BP3, TBC1D1, TBC1D10A, TBC1D17, TBC1D22A, TCEA1, TCF4, TCL1A, TENT5C, TES, THAP11, THRAP3, TIA1, TIFA, TIMM22, TIMM44, TIMMDC1, TINF2, TLK1, TMC6, TMCO1, TMEM134, TMEM147, TMEM154, TMEM156, TMEM175, TMEM192, TMEM243, TMEM80, TMF1, TMUB2, TNIP2, TNRC6B, TOB1, TOP1MT, TOR2A, TOR3A, TPD52, TRAF5, TRAPPC4, TREX1, TRIM38, TRIP11, TRPT1, TSPAN13, TSPAN3, TTF1, TXNL4A, TYK2, U2AF2, UBA1, UBE2A, UBE2E1, UBE2G2, UBE2L3, UBE2L6, UBN1, UBXN4, UIMC1, UNC119, UNC93B1, USF2, USP16, UTP6, UTRN, UVRAG, VASP, VBP1, VPS13C, VPS37B, WASF2, WDR33, WDR43, WIPI2, XAF1, YAF2, YPEL5, YTHDF2, ZBP1, ZBTB1, ZBTB24, ZCCHC10, ZCCHC7, ZCRB1, ZFAND1, ZFAND6, ZFC3H1, ZFP62, ZNF106, ZNF138, ZNF24, ZNF274, ZNF281, ZNF331, ZNF692, ZNF706, ZNF721, ZNF800, ZNF90

Column: media-3.xlsx-cd14_monocytes-Cluster-Unnamed_0
Genes (1280): A1BG, ABHD14B, ABI3, ABTB1, ACAA1, ACADVL, ACTB, ACTR1A, ADA2, ADAM8, ADI1, ADISSP, ADPGK, ADSL, AGPAT1, AGPAT2, AGTRAP, AHNAK, AIG1, AIMP2, AKAP13, AKIP1, AKR1A1, AKR7A2, AMPD2, ANAPC11, ANAPC15, ANKRD11, ANKRD13D, ANTKMT, ANXA2, ANXA4, AOAH, AP1B1, AP1S1, AP1S2, AP2A1, AP2S1, AP3D1, AP3S1, APBB1IP, APH1A, APLP2, APOBEC3C, APOBEC3G, ARF1, ARF3, ARF4, ARF5, ARF6, ARGLU1, ARHGAP27, ARHGAP30, ARHGAP4, ARHGEF1, ARHGEF2, ARHGEF3, ARL4C, ARL6IP4, ARMC7, ARPC1B, ARPC3, ARPC4, ARPC5L, ARRB2, ARRDC1, ASAH1, ASL, ASPSCR1, ATF1, ATF4, ATF6B, ATG101, ATG13, ATG16L2, ATG3, ATG4B, ATOX1, ATP5F1D, ATP5MC1, ATP5MGL, ATP5PB, ATP5PD, ATP6AP1, ATP6V0B, ATP6V0D1, ATP6V0E1, ATP6V0E2, ATP6V1B2, ATP6V1D, ATP6V1F, ATP6V1G1, ATPAF2, ATXN2L, ATXN3, AUP1, AURKAIP1, B2M, B3GALT4, B3GAT3, B9D2, BACC1, BAG1, BAX, BBX, BCAP31, BCKDK, BCL2L13, BET1L, BHLHE40, BID, BLCAP, BLOC1S1, BLVRA, BLVRB, BORCS8, BRAT1, BRD4, BRI3, BRK1, BRMS1, BSG, BST2, BTG1, BTK, BUD23, C11orf21, C12orf76, C19orf53, C1orf162, C1orf50, CABIN1, CALHM2, CALHM6, CALR, CANX, CAPG, CAPZA1, CAPZB, CARD16, CARD19, CASP1, CAST, CAT, CBR1, CCDC12, CCDC124, CCDC159, CCDC18, CCDC32, CCDC85B, CCL3, CCND3, CCNDBP1, CCNI, CCNL2, CCNQ, CCS, CCT7, CD14, CD151, CD300A, CD3E, CD4, CD40, CD48, CD59, CD74, CD83, CDC37, CDK2AP2, CDK5RAP3, CDKN2D, CDV3, CEBPB, CEBPD, CEBPG, CELF2, CFD, CFDP1, CFP, CHCHD1, CHCHD10, CHCHD3, CHCHD5, CHID1, CHKB, CHLSN, CHMP1B, CHMP2A, CHMP4B, CHPT1, CIAO2B, CIMAP1B, CISD1, CLASRP, CLMB, CLTB, CMC2, CMTM3, CMTM7, CNDP2, CNN2, CNOT3, CNPY3, CNST, COA3, COA6, COG4, COMMD1, COMMD4, COMMD5, COMMD9, COMT, COMTD1, COPE, COPS7A, COPS9, COQ8A, COX14, COX17, COX5A, COX6A1, COX7B, CPNE1, CPNE3, CPSF1, CPVL, CRELD2, CRTAP, CSK, CSKMT, CSNK1D, CSNK1G2, CSRNP1, CSRP1, CST3, CSTB, CTDNEP1, CTSA, CTSB, CTSD, CTSH, CTSS, CTSZ, CUEDC2, CUX1, CYB561A3, CYB5A, CYB5R3, CYBC1, CYC1, CYCS, CYRIB, CYTH4, DAP, DAP3, DAPP1, DBNL, DCPS, DCXR, DDB2, DDIT3, DDOST, DDRGK1, DDX39A, DDX5, DDX6, DECR1, DEF8, DELE1, DENND10, DENND6B, DESI1, DGCR2, DGKZ, DGLUCY, DHRS4L2, DHX30, DIAPH1, DLD, DLGAP4, DNAJB11, DNAJB12, DNAJC15, DNAJC4, DNAJC7, DNASE2, DNM2, DNTTIP1, DOCK2, DOK1, DOK2, DPEP2, DPM3, DRAM2, DRC8, DRG1, DTNBP1, DUS3L, DUSP1, DUSP23, DYNC1H1, DYNLT1, EBNA1BP2, ECHS1, ECI1, ECSIT, EEF1A1, EEF1G, EFHD2, EFTUD2, EHBP1L1, EHMT1, EIF2A, EIF2S2, EIF3B, EIF3F, EIF3G, EIF3H, EIF3I, EIF4A3, EIF4B, EIF4E, EIF4E2, EIF4EBP1, EIF4G1, EIF4H, EIF5, EIF6, ELOVL1, ELOVL5, ELP5, EMC4, EMD, EMG1, EMP3, ENDOV, ENY2, EPN1, ERCC1, ERCC5, ERG28, ERGIC3, ERP29, ESYT2, ETFB, EWSR1, EXOSC4, EXOSC5, EZR, FAAP20, FAM110A, FAM133B, FAM162A, FAM174C, FAM3C, FAM50A, FASTKD4, FBH1, FBXL15, FBXO7, FBXW5, FCGRT, FCHO1, FCN1, FDX1, FERMT3, FEZ2, FGR, FH, FHIP1B, FIBP, FKBP1A, FKBP2, FKBP8, FLII, FLOT1, FLOT2, FMNL1, FOSB, FPGS, FRAT2, FTL, FTSJ1, FUNDC2, FUOM, FYRD1, G6PC3, GABARAP, GABARAPL2, GADD45B, GADD45GIP1, GAK, GALK1, GCA, GCSAM, GDI2, GEMIN7, GET3, GGCX, GHITM, GID8, GIMAP1, GLG1, GLIPR1, GLIPR2, GLOD4, GMDS, GMIP, GMPPA, GNAI2, GNAS, GNB1, GNB2, GNG2, GNG7, GNPTG, GOLGA7, GOLGB1, GOLT1B, GORASP2, GPAA1, GPANK1, GPI, GPX4, GRAMD1A, GRB2, GRHPR, GRINA, GRK2, GRN, GSAP, GSN, GSTO1, GSTT1, GTF2E2, GTF3C6, GUK1, GUSB, H2AJ, H3-3A, HACD4, HARS1, HAUS4, HCFC1R1, HCLS1, HDAC10, HDAC5, HDHD5, HDLBP, HERPUD1, HEXA, HEXB, HGS, HIGD2A, HK1, HLA-A, HLA-B, HLA-C, HLA-DMA, HLA-DMB, HLA-DOB, HLA-DPA1, HLA-DPB1, HLA-DQA1, HLA-DQA2, HLA-DQB1, HLA-DRA, HLA-DRB1, HLA-DRB5, HLA-E, HM13, HMBS, HMG20B, HNRNPA0, HNRNPDL, HPS1, HSD17B10, HSP90B1, HSPA5, HSPBP1, HTRA2, ICAM3, ICE1, ID1, IDH2, IDH3A, IDH3B, IDH3G, IER2, IER5, IFI27L2, IFI30, IFI35, IFNGR1, IFNGR2, IFT20, IFT27, IFT52, IGBP1, IGFLR1, IGLL5, IGSF6, IKBKB, IKZF1, IL10RB, IL17RA, IL6R, ILF2, ILK, IMPDH1, INAFM1, ING1, INPP4A, INPP5D, INTS11, INTS6, IQGAP1, IRF3, IRF8, ISG20, ISOC2, IST1, ISY1, ITGAE, ITGAL, ITGB1BP1, ITGB2, ITM2B, ITM2C, ITPA, IWS1, JAML, JCHAIN, JMJD6, JMJD8, JOSD1, JOSD2, JTB, JUNB, JUND, KCNAB2, KDELR2, KDM2A, KDM5A, KEAP1, KIF22, KLC1, KLF6, KLHL22, KNOP1, KPNA4, LACTB, LAMTOR1, LAMTOR2, LAMTOR4, LAMTOR5, LAP3, LARP1, LAT2, LBR, LCP1, LENG1, LENG8, LGALS3, LGALS9, LIMD2, LLPH, LMAN2, LMNA, LPCAT1, LRPAP1, LRRC14, LRRC59, LSM2, LSM4, LSP1, LTB4R, LUC7L, LY6E, LY86, LYN, LYST, LYZ, M6PR, MAF1, MAN1B1, MANBA, MANF, MAP2K2, MAP2K3, MAP2K7, MAP3K11, MAP3K8, MAP7D1, MAPK3, MAPKAPK3, MARCHF2, MAZ, MBOAT7, MCEE, MCL1, MCRIP2, MDH1, MDH2, MED15, MED25, MED8, MESD, METTL5, MFSD1, MGAT1, MGST2, MICAL1, MIDN, MIEN1, MIER1, MIF, MIF4GD, MIIP, MKNK1, MKNK2, MLEC, MLX, MLXIP, MMADHC, MMP24OS, MOB3A, MPG, MPHOSPH8, MPST, MRM2, MRNIP, MRPL11, MRPL14, MRPL16, MRPL20, MRPL23, MRPL27, MRPL34, MRPL41, MRPL51, MRPL53, MRPL55, MRPL57, MRPL58, MRPL9, MRPS12, MRPS14, MRPS18B, MRPS18C, MRPS22, MRPS23, MRPS25, MRPS28, MRPS34, MRTO4, MSL3, MSRB2, MTCH2, MTDH, MTHFS, MTMR14, MTPN, MTX1, MVD, MVP, MX1, MXD4, MYADM, MYDGF, MYH9, MYL12B, MYL6, MYO1F, MYO1G, MYO9B, MZB1, NAA38, NAAA, NACA2, NADSYN1, NAGK, NANS, NAPA, NAPRT, NARS1, NBEAL1, NBR1, NCBP2AS2, NCF1, NCF4, NCKAP1L, NCSTN, NDRG1, NDUFA12, NDUFA5, NDUFA8, NDUFA9, NDUFAB1, NDUFAF3, NDUFAF8, NDUFB10, NDUFB4, NDUFB6, NDUFC2, NDUFS3, NDUFS7, NDUFS8, NDUFV3, NEDD8, NELFA, NELFE, NENF, NEU1, NFATC2IP, NFKB2, NFKBIA, NFKBIB, NFKBIL1, NFKBIZ, NICOL1, NISCH, NLRP1, NME1-NME2, NME3, NME6, NMRAL1, NOLC1, NOP10, NOP16, NOP58, NOPCHAP1, NPC2, NQO2, NR4A2, NSMCE4A, NTAN1, NTHL1, NTMT1, NUBP1, NUDC, NUDT14, NUDT16, NUDT22, NUDT3, NUDT5, NUMA1, NUMB, NUP214, NUP62, NUP93, NXF1, NXT1, OAS1, OAT, OAZ1, OAZ2, OCEL1, ODF2L, OGDH, OGFOD3, OGFR, ORMDL2, OS9, OSER1, OTULINL, OXA1L, OXLD1, P2RX4, PACS1, PACSIN2, PADI4, PANK2, PARVB, PARVG, PCBD1, PCBP1, PCIF1, PCSK7, PDAP1, PDCD4, PDE7A, PDIA3, PDIA4, PDIA6, PDXK, PEBP1, PEDS1, PEPD, PER1, PES1, PET100, PEX16, PFDN2, PFKL, PGD, PGK1, PGLS, PGP, PHB1, PHF19, PHIP, PHKG2, PHPT1, PI4KB, PIBF1, PIM3, PKIG, PKM, PKN1, PLCB2, PLD3, PLEC, PLEK, PLEKHB2, PLEKHJ1, PLEKHO1, PLIN3, PLK3, PLSCR1, PMPCA, PMVK, PNKD, PNKP, PNPLA2, PNPLA6, PNRC1, POLD2, POLD4, POLE4, POLR1F, POLR3K, POMP, POP4, POP7, POR, POU2F2, PPIB, PPIF, PPIL1, PPIL2, PPM1M, PPP1R7, PPP4C, PPP6R2, PPT1, PQBP1, PRCP, PRDX4, PRDX5, PRDX6, PREB, PRELID1, PREX1, PRKAG2, PRKAR1A, PRMT1, PRXL2C, PSAP, PSD4, PSENEN, PSMA6, PSMB1, PSMB10, PSMB2, PSMB3, PSMB4, PSMB5, PSMB6, PSMB8, PSMB9, PSMC3, PSMD1, PSMD2, PSMD4, PSMD7, PSMD9, PSME2, PSMF1, PSMG3, PSTPIP1, PTGDS, PTGES2, PTK2B, PTMS, PTOV1, PTPA, PTPN18, PTPRE, PTRH1, PTS, PTTG1IP, PUSL1, PXN, PYCARD, QDPR, QSOX1, QTRT1, R3HDM2, RAB10, RAB11FIP1, RAB1B, RAB24, RAB2A, RAB34, RAB5C, RAB5IF, RAB7A, RAB9A, RABAC1, RABGAP1L, RABGGTA, RAD23A, RAE1, RAF1, RALBP1, RALY, RANBP1, RANGRF, RAP1A, RASA3, RASGRP2, RASSF7, RB1, RBBP4, RBBP6, RBFA, RBM17, RBM42, RBX1, RCE1, REEP5, RELB, RENBP, RER1, RETREG3, REX1BD, RFC2, RFK, RGL2, RGS10, RGS19, RGS2, RHOA, RHOB, RHOG, RIC3, RILPL2, RIN3, RNASE6, RNASEH1, RNASEH2C, RNASET2, RNF114, RNF181, RNF8, RNH1, RNPEP, RNPEPL1, RNPS1, ROGDI, RPAIN, RPF2, RPL17, RPL26L1, RPL41, RPN1, RPN2, RPP21, RPP25L, RPP38, RPS17, RPS6KA1, RPS6KA4, RPS6KB2, RPSA2, RPUSD1, RPUSD3, RRBP1, RRP7A, RSBN1L, RSU1, RTL8C, RTN4, SAC3D1, SAMHD1, SAMM50, SAP18, SAR1A, SART1, SAT1, SAT2, SATB1, SCAMP2, SCAMP4, SCAND1, SCNM1, SCO2, SCYL1, SDF2L1, SDHB, SDHC, SEC11A, SEC11C, SEC13, SEC14L1, SEC61A1, SELENOF, SELENOK, SELENOS, SELL, SELPLG, SEPTIN7, SERP1, SERPINA1, SERTAD3, SF3A1, SF3B5, SFI1, SH3BP2, SH3KBP1, SHFL, SHKBP1, SHMT2, SIGMAR1, SIKE1, SIL1, SIVA1, SLC12A9, SLC16A3, SLC25A3, SLC25A33, SLC25A4, SLC25A6, SLC35A4, SLC35B1, SLC38A10, SLC38A2, SLC52A2, SLIRP, SLX9, SMAP2, SMDT1, SMIM19, SMS, SNAP29, SND1, SNF8, SNRNP25, SNRPD3, SNW1, SNX1, SNX10, SNX17, SNX3, SPAG7, SPCS1, SPCS2, SPCS3, SPI1, SPINT2, SPNS1, SQSTM1, SRA1, SRGN, SRM, SRRM2, SSH2, SSR1, SSR2, SSR3, STARD7, STAT6, STK10, STOML2, STX10, STX16, STX18, STX5, STXBP3, STYXL1, SUB1, SUPT5H, SUPT6H, SURF1, SURF2, SURF4, SYF2, SYK, SYMPK, SYNGR1, SYNGR2, SYS1, SZRD1, TACC1, TAF10, TAF6L, TAP1, TAPBP, TAX1BP3, TBC1D22A, TBL3, TBXAS1, TCIRG1, TCTN3, TDG, TENT5A, TESC, TGOLN2, THEMIS2, THOC6, TIFA, TIMM17A, TIMM17B, TIMM50, TIMM8B, TIMM9, TIMP1, TINF2, TIPE2, TLN1, TMBIM6, TMCO1, TMED1, TMED10, TMED2, TMED3, TMED5, TMED9, TMEM134, TMEM14A, TMEM160, TMEM167B, TMEM176B, TMEM179B, TMEM183A, TMEM205, TMEM208, TMEM219, TMEM230, TMEM242, TMEM59, TMX4, TNFRSF14, TNFRSF1A, TNFRSF1B, TNFSF10, TOLLIP, TOM1, TOMM22, TPD52L2, TPGS1, TPM3, TPM4, TPMT, TPP1, TPRA1, TRABD, TRADD, TRAF7, TRAM1, TRAPPC1, TRAPPC2L, TRAPPC5, TRAPPC6A, TREX1, TRIM27, TRIM28, TRIM8, TRIR, TRMT1, TSC2, TSEN34, TSPAN14, TSPAN32, TSPO, TSR3, TTC1, TTC17, TUBGCP2, TWF2, TXN2, TXNDC11, TXNDC12, TXNDC15, TXNDC17, TXNRD2, TYK2, TYMP, TYW3, U2AF1, UBA5, UBALD1, UBALD2, UBC, UBE2A, UBE2B, UBE2G1, UBE2J1, UBE2L3, UBE2L6, UBE2S, UBL7, UBN1, UBXN1, UBXN11, UBXN6, UNC119, UNC50, UNC93B1, UPF3B, UQCC3, UQCRC1, UROD, USB1, USE1, USP4, UTP23, UVRAG, VAMP3, VAMP5, VASP, VAV1, VCP, VDAC2, VIM, VKORC1, VMA12, VMA21, VMP1, VOPP1, VPS28, VPS33A, VPS37B, VPS4A, VPS72, VRK1, VSIR, VTI1B, WAC, WARS1, WAS, WASF2, WDR1, WDR45, WHAMM, XBP1, XPO6, XRCC6, YIF1A, YIF1B, YY1AP1, ZBP1, ZBTB24, ZBTB7A, ZDHHC24, ZDHHC7, ZEB2, ZFAND5, ZFC3H1, ZFP36, ZFP36L1, ZFR, ZFTRAF1, ZMAT2, ZNF106, ZNF264, ZNF32, ZNF394, ZNF511, ZNF524, ZNF580, ZNF688, ZNF90, ZNG1A, ZNHIT1, ZNRD2, ZYX

Column: media-3.xlsx-cd4_t_helper-Cluster-Unnamed_0
Genes (851): AASDHPPT, ABCD4, ABCF2, ABHD14A, ABT1, ACO2, ACOT13, ACSS1, ACTL6A, ACTR3, ADD3, ADH5, ADI1, ADPRM, ADPRS, ADRM1, ADTRP, AIMP1, AIP, AK2, AK5, AKAP10, AKIRIN1, AKTIP, ALAD, ALDH9A1, ALKBH6, AMDHD2, AMZ2, ANKH, ANKZF1, ANXA2R, ANXA5, ANXA6, AP1G2, AP2M1, APBA3, APBB1, API5, AQP3, ARAF, ARF1, ARFGAP3, ARFIP2, ARHGAP45, ARHGAP9, ARHGDIA, ARHGEF1, ARID4B, ARL2BP, ARL5A, ARL6IP5, ARL6IP6, ARPC1A, ARRB2, ARRDC1, ASF1A, ATP1A1, ATP6AP2, ATP6V0E2, ATRAID, AZIN1, B3GALT4, B4GALT3, BABAM1, BAG6, BBC3, BET1L, BHLHE40, BIN1, BIN2, BLMH, BNIP3, BNIP3L, BTG1, BTG2, BTG3, BTN3A1, BUB3, C12orf43, C14orf119, C19orf53, C1orf174, C6orf136, CAB39, CACYBP, CALM3, CAMK1D, CAMK4, CAMTA1, CAND1, CAPN2, CAPZB, CBFA2T2, CBLL1, CBR1, CCAR2, CCDC12, CCDC174, CCDC59, CCDC88C, CCM2, CCNG1, CCNH, CCR10, CCR7, CCZ1, CD28, CD320, CD3E, CD3G, CD4, CD40LG, CD46, CD5, CD6, CD99, CDC25B, CDC37, CDC37L1, CDC50A, CDK10, CDKN1B, CDKN2AIP, CERS4, CFL1, CHCHD10, CHI3L2, CHID1, CHLSN, CHMP2B, CHMP4B, CHMP6, CHMP7, CHRNB1, CHTOP, CISH, CLK3, CLPP, CLPTM1, CLPX, CMAS, CMPK1, CMTM8, CNOT11, CNOT8, CNPY2, COIL, COPS5, COPS6, COPS8, CORO1B, COX11, CPNE3, CPTP, CRBN, CREBL2, CRIP1, CRIP2, CRLF3, CRTAP, CRYL1, CSNK1D, CTNNBIP1, CTSA, CUL4A, CYB561D2, CYB5R1, CYREN, CYTH1, CYTIP, DARS1, DCK, DCPH1, DCTN3, DDIT4, DDX56, DEAF1, DEDD2, DEF6, DENND1C, DERL1, DGCR2, DGCR6L, DHRS1, DHRS12, DNAJA1, DNAJB1, DNASE2, DOHH, DPEP2, DPH2, DPP7, DR1, DSTN, DUSP11, DUSP22, DUSP28, DYNC1LI1, DYNLT1, DYNLT3, EBNA1BP2, ECHDC1, ECHDC2, EEF1AKMT2, EGLN1, EHD1, EIF3D, EIF4A1, EIF4A3, ELMOD3, ENO2, ENOPH1, EPHX2, EVL, EXOSC7, F8A1, FADD, FAM110A, FAM174C, FAM50A, FAM78A, FAM89B, FARS2, FARSA, FARSB, FBLN5, FBXO21, FBXO9, FBXW5, FCMR, FHIT, FLAD1, FLNA, FLYWCH2, FMC1-LUC7L2, FN3KRP, FUBP3, FUT7, FXN, FYB1, GALM, GALT, GCDH, GCH1, GCLM, GCSAM, GDI1, GEMIN7, GET1, GGNBP2, GIMAP2, GIMAP4, GIMAP5, GIMAP6, GIMAP7, GIPC1, GLI4, GLRX, GLT8D1, GMCL1, GNAI3, GNB5, GOLT1B, GPBP1L1, GPKOW, GPR108, GPR171, GPR18, GPSM3, GRAP, GRAP2, GRSF1, GRWD1, GSDMD, GSKIP, GSTM4, GTF2B, GTF2E2, GTPBP6, H2AZ2, HACL1, HAGH, HAPLN3, HBP1, HDAC1, HIGD1A, HIKESHI, HIRIP3, HK1, HMGB2, HMOX2, HNRNPH1, HNRNPH2, HNRNPH3, HNRNPM, HOXB2, HPCAL1, HPS4, HSBP1L1, IARS2, IDH2, IFNAR2, IFT25, IGSF8, IL10RB, IL12RB1, IL16, IL27RA, IL2RG, IL6R, IL7R, IMP4, ING5, INPP4B, INPP5K, INTS11, INTS12, IP6K1, IPCEF1, ISG20L2, ITGB1, ITK, ITM2A, ITM2C, JMJD4, JMJD6, JMJD8, JPT1, JTB, KIAA0040, KLHDC2, KLHL20, KLHL22, KLRG1, KMT5B, KPNA3, KTI12, LAT, LDLRAP1, LEMD2, LEPROTL1, LGALS3BP, LGALS9, LIMD2, LINS1, LMBR1L, LMF2, LPAR6, LPXN, LRCH4, LRP10, LRRC14, LSM10, LSM14A, LSM4, LSR, LTA, LY9, LYPLA2, LYRM9, MAD1L1, MAEA, MAGEH1, MAL, MALSU1, MAN1B1, MAP3K13, MAP4K1, MAP7D1, MAPK13, MARCHF2, MAT2B, MAX, MBD1, MBP, MCMBP, MCRS1, MCUB, MED29, MED30, MED4, MEI1, METAP1, METTL18, METTL26, MFNG, MGAT2, MIIP, MKRN2, MLX, MOB4, MORF4L2, MOSPD3, MPDU1, MPI, MPLKIP, MPRIP, MRFAP1L1, MRM2, MRPL17, MRPL32, MRPL39, MRPL49, MRPL50, MRPL55, MRPL58, MRPS14, MRPS18B, MRPS2, MRPS31, MRPS7, MSL3, MSN, MSRA, MTERF4, MTFP1, MTX1, MVP, MX1, MX2, MYC, NAA16, NAA50, NAAA, NACA2, NAGK, NASP, NCAPH2, NCKAP1L, NDEL1, NDFIP1, NDRG1, NDRG3, NDUFS2, NFE2L2, NFRKB, NFYC, NHERF1, NINJ1, NINJ2, NKAPD1, NMT2, NOAZFP, NOSIP, NR1H2, NR3C1, NSA2, NSG1, NT5DC1, NUB1, NUDC, NUDT21, NUP107, OAT, OCEL1, OGFR, OGG1, OLFM2, OPTN, ORMDL1, OSBPL8, OSBPL9, OSTM1, OXNAD1, P2RX4, P2RY8, P4HTM, PABIR1, PABIR2, PACSIN2, PAF1, PAPSS1, PARP8, PASK, PCED1B, PCID2, PCMTD2, PCNP, PDHB, PEF1, PES1, PET117, PEX19, PFKP, PGAM1, PGK1, PGRMC1, PGRMC2, PGS1, PHAX, PHF1, PHF19, PI16, PIGC, PIGK, PIH1D1, PIK3CD, PIK3IP1, PIM1, PIM2, PIM3, PINX1, PIP4P2, PITPNC1, PKN1, PLEKHB1, PLIN2, PLK3, PLPBP, PMM1, PMVK, PNMA1, PNP, POLR1E, POLR1F, POLR2J, POLR2K, POLRMT, POR, PPAN, PPDPF, PPIB, PPIL1, PPM1B, PPOX, PPP1CA, PPP1CC, PPP1R10, PPP1R11, PPP1R12A, PPP1R2, PPP1R3E, PPP2CA, PPP2R3C, PPP6C, PPWD1, PRDX2, PRKAR1B, PRKCA, PRKCH, PRKD2, PRKRIP1, PRNP, PRPF19, PRPS2, PRR13, PSMA7, PSMB4, PSMC4, PSMC6, PSMD3, PSMD9, PSMF1, PTBP1, PTGER2, PTGES2, PTTG1, PUSL1, PXN, PYM1, R3HDM4, RAB33A, RAB5A, RAB6A, RABGAP1L, RABGGTA, RAE1, RANBP3, RARS2, RASAL3, RASSF3, RASSF5, RASSF7, RBL2, RBMX2, RBMXL1, RCBTB2, RDH14, RECQL, REEP5, RELA, RELB, RETREG1, RETREG2, RGS14, RHBDD2, RHNO1, RHOF, RHOH, RLIG1, RMND5B, RNF11, RNF126, RNF13, RNF138, RNF166, RNF167, RNF214, RNF26, RNF5, RNF6, RNH1, RORA, RPA2, RPIA, RRP1B, RRS1, RSAD1, RXRB, S1PR4, SAE1, SAMM50, SARAF, SASH3, SCML4, SCYL1, SDCBP, SDF4, SDHAF1, SDHAF2, SDHAF3, SDHD, SEC22C, SEC23A, SEC23B, SELENOF, SELENOM, SELL, SELPLG, SEMA4D, SEPTIN1, SEPTIN9, SETD3, SF3A2, SF3B4, SFI1, SFT2D1, SGF29, SGTA, SH2D1A, SH2D3A, SH3BP1, SH3GL1, SH3GLB1, SH3YL1, SHISA5, SHISAL2A, SHKBP1, SIGIRR, SIGMAR1, SIRAL2, SIRPG, SIRT6, SIRT7, SIT1, SKAP1, SLA, SLC25A11, SLC25A45, SLC25A5, SLC2A4RG, SLC35A4, SLFN5, SMAD2, SMARCE1, SMIM11, SMN2, SMPD1, SMU1, SMYD2, SNAP47, SNRPB, SNRPN, SNUPN, SNX20, SNX6, SOCS3, SORBS3, SPN, SPOCK2, SPOUT1, SPSB2, SPSB3, SRP19, SRP54, SRSF4, ST6GAL1, ST6GALNAC6, STAT1, STK25, STK38, STMN3, STN1, STUB1, SUCLA2, SUMO1, SUN1, SUN2, SUSD3, SVBP, TACC3, TAF12, TAF6, TAGAP, TANK, TAP1, TBC1D1, TBC1D17, TBC1D4, TBL3, TBPL1, TC2N, TCEA2, TCEA3, TCERG1, TECR, TERF2IP, TESPA1, THAP7, THEM4, THEMIS, THEMIS2, THOC3, THOC6, THRA, THUMPD1, TIAL1, TIFA, TIMM17A, TIPE2, TLE5, TLNRD1, TMA16, TMC8, TMEM106B, TMEM106C, TMEM123, TMEM138, TMEM160, TMEM161A, TMEM167A, TMEM175, TMEM187, TMEM204, TMEM223, TMEM259, TMEM43, TMEM50A, TMEM60, TMEM63A, TMEM71, TMIGD2, TNFRSF25, TOM1, TOR1A, TOR1AIP2, TPD52, TPM4, TPP1, TRABD2A, TRADD, TRAF1, TRAF3IP3, TRAPPC6A, TRAT1, TREX1, TRIM11, TRIM14, TRIM4, TRIM69, TRMT10B, TRMT112, TRMT13, TRMT2A, TRNAU1AP, TSC22D4, TSLIG3C, TSN, TTC1, TUBB4B, TUSC2, TXNDC11, TYSND1, U2AF1L4, UBA2, UBA3, UBA7, UBE2D1, UBE2D3, UBE2I, UBE2J1, UBE2Q2, UBE2S, UBL3, UBL4A, UBXN1, UBXN11, UCHL3, UCK1, UFSP2, UGP2, ULK3, UMAD1, UPP1, USP10, USP20, USP3, UTP3, UXS1, VCF1, VDAC3, VKORC1, VMA21, VMA22, VPS26B, VPS29, VPS45, WASF2, WBP2, WDR1, WDR82, WIPF1, WTAP, XAB2, YDJC, YIF1A, YIPF5, YJU2B, YWHAQ, ZAP70, ZBTB25, ZC3H14, ZCCHC9, ZDHHC4, ZDHHC6, ZFAND2B, ZFAND5, ZMYM2, ZNF101, ZNF263, ZNF264, ZNF394, ZNF414, ZNF430, ZNF444, ZNF524, ZNF622, ZNF706, ZNF836, ZNHIT2
